Paper: PMC10082641
Source: Rummagene, which extracts columns of genes from supplementary tables. Genes are given as human symbols even where the study used another organism, and not in the table's order.

Column: mmc4.xlsx-Envelope-Gene; mmc4.xlsx-Orf8-Gene; mmc4.xlsx-Nsp6-Gene; mmc4.xlsx-Orf6-Gene; mmc4.xlsx-Nsp7-Gene; and 15 more
Caption: Table S3. Read numbers for performed functional screens, related to Figures 2, S2, S3 and STAR Methods
Genes (710): ABTB1, AHR, AIRE, AMBRA1, AMFR, ANAPC1, ANAPC10, ANAPC11, ANAPC13, ANAPC2, ANAPC4, ANAPC5, ANAPC7, ANKIB1, AREL1, ARIH1, ARIH2, ARK2C, ARNT, ASB1, ASB10, ASB11, ASB12, ASB13, ASB14, ASB15, ASB16, ASB17, ASB18, ASB2, ASB3, ASB4, ASB5, ASB6, ASB7, ASB8, ASB9, ATG10, ATG16L1, ATG3, ATXN3, ATXN3L, AURKA, BACH1, BACH2, BAP1, BARD1, BCL6B, BFAR, BIRC2, BIRC3, BIRC6, BIRC7, BMI1, BRAP, BRCA1, BRCC3, BRWD1, BTBD1, BTRC, CADPS2, CBL, CBLB, CBLC, CBLL1, CBLL2, CBX4, CCIN, CCNB1IP1, CCNF, CDC16, CDC20, CDC23, CDC26, CDC27, CDC34, CDCA3, CHFR, CIAO1, CISH, CNOT4, COP1, COPS5, CORO7, CRBN, CREBBP, CSH1, CUL1, CUL2, CUL3, CUL4A, CUL4B, CUL5, CUL7, CUL9, CYLC2, CYLD, DAZ2, DCAF1, DCAF10, DCAF11, DCAF12, DCAF13, DCAF15, DCAF16, DCAF17, DCAF4, DCAF5, DCAF6, DCAF7, DCAF8, DCUN1D1, DCUN1D2, DCUN1D3, DDB1, DDB2, DTL, DTX1, DTX2, DTX3, DTX3L, DTX4, DZIP3, E4F1, EED, ELOB, ELOC, ENC1, EP300, ERCC8, F9, FANCL, FBH1, FBXL12, FBXL14, FBXL15, FBXL19, FBXL2, FBXL3, FBXL4, FBXL5, FBXL6, FBXL7, FBXL8, FBXO10, FBXO11, FBXO17, FBXO2, FBXO21, FBXO22, FBXO24, FBXO25, FBXO27, FBXO3, FBXO30, FBXO31, FBXO32, FBXO33, FBXO4, FBXO40, FBXO42, FBXO44, FBXO45, FBXO6, FBXO7, FBXO8, FBXO9, FBXW10, FBXW11, FBXW2, FBXW5, FBXW7, FBXW8, FEM1B, FOXD4L4, FUS, FZR1, G2E3, GAN, GNB2, GPR50, GRWD1, HACE1, HDAC4, HECTD1, HECTD2, HECTD3, HECTD4, HECW1, HECW2, HERC1, HERC2, HERC3, HERC4, HERC5, HERC6, HLTF, HOXB4, HUWE1, IFNA10, IRAK1, IRAK4, IRF2BP1, IRF2BPL, ITCH, JOSD1, JOSD2, KAT2B, KATNB1, KBTBD11, KBTBD12, KBTBD13, KBTBD2, KBTBD3, KBTBD6, KBTBD7, KBTBD8, KCMF1, KCTD10, KCTD11, KCTD13, KCTD21, KCTD5, KCTD6, KDM2B, KEAP1, KLHL1, KLHL10, KLHL12, KLHL13, KLHL14, KLHL15, KLHL17, KLHL18, KLHL2, KLHL20, KLHL21, KLHL22, KLHL23, KLHL24, KLHL25, KLHL26, KLHL27, KLHL28, KLHL29, KLHL3, KLHL30, KLHL31, KLHL32, KLHL34, KLHL36, KLHL38, KLHL4, KLHL41, KLHL42, KLHL5, KLHL7, KLHL8, KLHL9, LITAF, LNX1, LONRF1, LRR1, LRRC41, LRSAM1, LTN1, MAGEA6, MAGEB4, MALT1, MAP3K1, MARCHF1, MARCHF10, MARCHF11, MARCHF2, MARCHF3, MARCHF4, MARCHF5, MARCHF6, MARCHF7, MARCHF8, MARCHF9, MBD3L1, MDM2, MDM4, MED8, MEX3C, MGRN1, MIB1, MIB2, MID1, MID2, MKRN1, MKRN2, MKRN3, MNAT1, MPND, MSL2, MUL1, MYC, MYCBP2, MYLIP, MYSM1, NACC1, NAE1, NANOGNB, NEDD4, NEDD4L, NEURL1, NEURL1B, NEURL2, NEURL3, NFX1, NHLRC1, NLE1, NOSIP, NSMCE1, NSMCE2, NUP43, OSTM1, OTUB1, OTUB2, OTUD1, OTUD4, OTUD5, OTUD6A, OTUD6B, OTUD7A, OTUD7B, OTULIN, PAFAH1B1, PARP11, PCGF1, PCGF2, PDE4D, PDLIM2, PDZRN3, PDZRN4, PELI1, PELI2, PELI3, PEX10, PEX12, PEX2, PHIP, PIAS1, PIAS2, PIAS3, PIAS4, PJA1, PJA2, PML, POC1B, PPIL2, PPM1D, PRC1, PRKN, PRPF19, PSMD14, PWP1, RAB40A, RAB40B, RAB40C, RABGEF1, RACK1, RAD18, RAG1, RANBP2, RASD2, RBBP4, RBBP5, RBBP6, RBBP7, RBCK1, RBX1, RC3H1, RC3H2, RCBTB1, RCHY1, RFFL, RFPL4A, RFWD3, RHOBTB1, RHOBTB2, RHOBTB3, RICTOR, RING1, RLIM, RMND5B, RNF10, RNF103, RNF11, RNF111, RNF113A, RNF113B, RNF114, RNF115, RNF121, RNF122, RNF123, RNF125, RNF126, RNF128, RNF13, RNF130, RNF133, RNF135, RNF138, RNF139, RNF14, RNF141, RNF144A, RNF144B, RNF145, RNF146, RNF149, RNF150, RNF151, RNF152, RNF166, RNF167, RNF168, RNF169, RNF170, RNF175, RNF180, RNF181, RNF182, RNF185, RNF186, RNF187, RNF19A, RNF19B, RNF2, RNF20, RNF208, RNF213, RNF216, RNF217, RNF220, RNF24, RNF25, RNF26, RNF31, RNF34, RNF38, RNF4, RNF40, RNF41, RNF43, RNF44, RNF5, RNF6, RNF7, RNF8, RNFT1, RPL12, RPL14, RPL18, RPL19, RPL24, RPL27, RPL3, RPL37, RPL4, RPL7, RWDD3, SART1, SH3RF1, SH3RF2, SH3RF3, SHPRH, SIAH1, SIAH2, SKIC8, SKP2, SMU1, SMURF1, SMURF2, SNRNP40, SOCS1, SOCS2, SOCS3, SOCS4, SOCS5, SOCS6, SOCS7, SPOP, SPSB1, SPSB2, SPSB3, SPSB4, STAMBP, STAMBPL1, STC1, STUB1, SYVN1, TAF1D, TBL1X, TBL1XR1, TLE1, TLE2, TLE3, TMF1, TNFAIP1, TNFAIP3, TOPORS, TRAF2, TRAF3, TRAF3IP2, TRAF4, TRAF5, TRAF6, TRAF7, TRAIP, TRIM11, TRIM13, TRIM15, TRIM17, TRIM2, TRIM21, TRIM22, TRIM23, TRIM24, TRIM25, TRIM26, TRIM27, TRIM28, TRIM3, TRIM31, TRIM32, TRIM33, TRIM34, TRIM35, TRIM36, TRIM37, TRIM38, TRIM39, TRIM4, TRIM40, TRIM41, TRIM43B, TRIM45, TRIM46, TRIM47, TRIM5, TRIM50, TRIM51, TRIM54, TRIM56, TRIM58, TRIM59, TRIM6, TRIM62, TRIM63, TRIM65, TRIM68, TRIM69, TRIM71, TRIM72, TRIM73, TRIM74, TRIM8, TRIM9, TRIML1, TRIML2, TRIP12, TRPC4AP, TSG101, TTC3, TULP4, UBA3, UBAC1, UBE2A, UBE2B, UBE2C, UBE2D1, UBE2D2, UBE2D3, UBE2D4, UBE2E1, UBE2E2, UBE2E3, UBE2F, UBE2G1, UBE2G2, UBE2H, UBE2I, UBE2J1, UBE2J2, UBE2K, UBE2L3, UBE2L6, UBE2M, UBE2N, UBE2O, UBE2Q1, UBE2Q2, UBE2QL1, UBE2R2, UBE2S, UBE2T, UBE2U, UBE2V1, UBE2V2, UBE2W, UBE2Z, UBE3A, UBE3B, UBE3C, UBE3D, UBE4A, UBE4B, UBOX5, UBR1, UBR2, UBR3, UBR4, UBR5, UBR7, UCHL1, UCHL3, UCHL5, UEVLD, UFC1, UFL1, UHRF1, UHRF2, UNKL, USP1, USP10, USP11, USP12, USP13, USP14, USP15, USP16, USP17L2, USP17L26, USP19, USP2, USP20, USP21, USP22, USP24, USP25, USP26, USP28, USP29, USP3, USP30, USP31, USP32, USP33, USP34, USP35, USP36, USP37, USP38, USP4, USP40, USP42, USP43, USP44, USP45, USP46, USP47, USP48, USP49, USP5, USP50, USP51, USP54, USP6, USP7, USP8, USP9X, USP9Y, USPL1, VCPIP1, VHL, VPS18, VPS41, WDR12, WDR26, WDR5, WDR53, WDR59, WDR5B, WDR76, WDR82, WDSUB1, WDTC1, WSB1, WSB2, WWP1, WWP2, XIAP, YOD1, ZBTB16, ZBTB18, ZC3HC1, ZFP91, ZMIZ1, ZMIZ2, ZNRF1, ZNRF2, ZNRF3, ZNRF4, ZRANB1, ZSWIM2
